Paper: PMC9618736
Gene lists read by software from the paper's tables and supplementary files (Rummagene). Names were converted to human gene symbols, whatever the organism studied; row order is not kept.

Column: Table_2.docx-0-Gene
Caption: PCR reaction system. The value of individual genes was standardized to GAPDH expression level. **Supplementary Table S2**  Click here for additional data file
Genes (5): CBX7, GAPDH, HMGA2, NPAS2, PRC1

Column: Table_1.docx-0-A1CF
Caption: were retrieved from previous research (6). The gene information of all CRs summarized in **Supplementary Table S1**  Click here for additional data file
Genes (864): ABRAXAS1, ABRAXAS2, ACTB, ACTL6A, ACTL6B, ACTR2, ACTR3, ACTR3B, ACTR5, ACTR6, ACTR8, ADNP, AEBP2, AHCTF1, AICDA, AIRE, AKAP1, ALKBH1, ALKBH3, ANP32A, ANP32B, ANP32E, APBB1, APEX1, APOBEC1, APOBEC2, APOBEC3A, APOBEC3B, APOBEC3C, APOBEC3D, APOBEC3F, APOBEC3G, APOBEC3H, ARID1A, ARID1B, ARID2, ARID3A, ARID3B, ARID3C, ARID4A, ARID4B, ARID5A, ARID5B, ARRB1, ASCL1, ASCL2, ASF1A, ASF1B, ASH1L, ASH2L, ASXL1, ASXL2, ASXL3, ATAD2, ATAD2B, ATF2, ATF7IP, ATM, ATN1, ATR, ATRX, ATXN7, ATXN7L3, AURKA, AURKB, AURKC, BABAM1, BABAM2, BACC1, BAG6, BAHD1, BANF1, BANF2, BANP, BAP1, BARD1, BAZ1A, BAZ1B, BAZ2A, BAZ2B, BBX, BCL10, BCOR, BCORL1, BMAL1, BMI1, BOD1, BPTF, BRCA1, BRCA2, BRCC3, BRD1, BRD2, BRD3, BRD4, BRD7, BRD8, BRD9, BRDT, BRMS1, BRMS1L, BRPF1, BRPF3, BRWD1, BRWD3, BTAF1, BUB1, CARM1, CBX1, CBX2, CBX3, CBX4, CBX5, CBX6, CBX7, CBX8, CDC6, CDC73, CDK1, CDK17, CDK2, CDK3, CDK5, CDK7, CDK9, CDY1, CDY2A, CDYL, CDYL2, CECR2, CENPC, CHAF1A, CHAF1B, CHD1, CHD1L, CHD2, CHD3, CHD4, CHD5, CHD6, CHD7, CHD8, CHD9, CHEK1, CHMP1A, CHMP1B, CHRAC1, CHTOP, CHUK, CIC, CIRSR, CIT, CLNS1A, CLOCK, CRB2, CREBBP, CSNK2A1, CTBP1, CTBP2, CTCF, CTCFL, CTR9, CUL1, CUL2, CUL3, CUL4A, CUL4B, CUL5, CXXC1, DAPK3, DAXX, DBF4, DBF4B, DDB1, DDB2, DDX21, DDX50, DEK, DHX30, DIDO1, DMAP1, DNAJC1, DNAJC2, DND1, DNMT1, DNMT3A, DNMT3B, DNMT3L, DNTT, DNTTIP2, DOT1L, DPF1, DPF2, DPF3, DPPA3, DPY30, DR1, DTX3L, DUSP1, DZIP3, E2F6, EED, EHMT1, EHMT2, EID1, EID2, EID2B, ELP1, ELP2, ELP3, ELP4, ELP5, ELP6, EMSY, ENY2, EP300, EP400, EPC1, EPC2, ERBB4, ERCC6, ERCC6L, ERCC6L2, EXOSC1, EXOSC2, EXOSC3, EXOSC4, EXOSC5, EXOSC6, EXOSC7, EXOSC8, EXOSC9, EYA1, EYA2, EYA3, EYA4, EZH1, EZH2, FBL, FBRS, FBRSL1, FBXL19, FMR1, FOXA1, FOXO1, FOXP1, FOXP2, FOXP3, FOXP4, FTO, FXR1, FXR2, GABRG1, GADD45A, GADD45B, GADD45G, GATAD1, GATAD2A, GATAD2B, GFI1, GFI1B, GLYATL1, GLYR1, GSE1, GTF2I, GTF3C1, GTF3C4, HASPIN, HAT1, HBP1, HCFC1, HCFC2, HDAC1, HDAC10, HDAC11, HDAC2, HDAC3, HDAC4, HDAC5, HDAC6, HDAC7, HDAC8, HDAC9, HDGF, HELLS, HIF1AN, HINFP, HIRA, HIRIP3, HJURP, HLCS, HLTF, HMG20A, HMG20B, HMGA1, HMGA2, HMGB1, HMGB2, HMGB3, HMGN1, HMGN2, HMGN3, HMGN4, HMGN5, HNF1A, HNRNPA1, HP1BP3, HR, HSPA1A, HUWE1, IDH1, IDH2, IFIT3, IGFBP7, IKZF1, IKZF3, ING1, ING2, ING3, ING4, ING5, INO80, INO80B, INO80C, INO80D, INO80E, JADE1, JADE2, JADE3, JAK2, JARID2, JDP2, JMJD1C, JMJD4, JMJD6, JMJD7, JMJD8, JPT1, KANSL1, KANSL2, KANSL3, KAT2A, KAT2B, KAT5, KAT6A, KAT6B, KAT7, KAT8, KDM1A, KDM1B, KDM2A, KDM2B, KDM3A, KDM3B, KDM4A, KDM4B, KDM4C, KDM4D, KDM4E, KDM5A, KDM5B, KDM5C, KDM5D, KDM6A, KDM6B, KDM7A, KDM8, KEAP1, KMT2A, KMT2B, KMT2C, KMT2D, KMT2E, KMT5A, KMT5B, KMT5C, L3MBTL1, L3MBTL2, L3MBTL3, L3MBTL4, LAS1L, LBR, LEO1, LMNA, LMNB1, LMNB2, LRWD1, MAP3K7, MAPKAPK3, MASTL, MAX, MAZ, MBD1, MBD2, MBD3, MBD4, MBD5, MBD6, MBIP, MBTD1, MCRS1, MDC1, MDM2, MDM4, MEAF6, MECOM, MECP2, MEN1, MGA, MGMT, MIER1, MIER2, MIER3, MIS18BP1, MLLT1, MLLT10, MLLT3, MLLT6, MOCS1, MORF4L1, MORF4L2, MOV10, MPHOSPH8, MRGBP, MSH6, MSL1, MSL2, MSL3, MST1, MTA1, MTA2, MTA3, MTF2, MYBBP1A, MYO1C, MYSM1, NAA60, NAP1L1, NAP1L2, NAP1L3, NAP1L4, NAP1L5, NASP, NAT10, NBN, NCOA1, NCOA2, NCOA3, NCOA4, NCOA5, NCOA6, NCOA7, NCOR1, NCOR2, NEK6, NEK9, NFRKB, NFYB, NFYC, NIPBL, NOC2L, NPAS2, NPM1, NPM2, NSD1, NSD2, NSD3, NSL1, NUCLEOLIN, OGA, OGT, ORC1, ORC2, PADI1, PADI2, PADI3, PADI4, PAF1, PAGR1, PAK2, PARG, PARP1, PARP2, PARP3, PARP4, PATZ1, PAXIP1, PBK, PBRM1, PCGF1, PCGF2, PCGF3, PCGF5, PCGF6, PCNA, PDP1, PDS5A, PDS5B, PELP1, PES1, PHC1, PHC2, PHC3, PHF1, PHF10, PHF12, PHF13, PHF14, PHF19, PHF2, PHF20, PHF20L1, PHF21A, PHF21B, PHF23, PHF3, PHF6, PHF7, PHF8, PHIP, PIWIL4, PKM, PKN1, POGZ, POLE3, PPARGC1A, PPM1G, PPP2CA, PPP4C, PPP4R2, PPP4R3A, PPP4R3B, PPP4R3C, PRC1, PRDM1, PRDM10, PRDM11, PRDM12, PRDM13, PRDM14, PRDM15, PRDM16, PRDM2, PRDM4, PRDM5, PRDM6, PRDM7, PRDM8, PRDM9, PRKAA1, PRKAA2, PRKAB1, PRKAB2, PRKAG1, PRKAG2, PRKAG3, PRKCA, PRKCB, PRKCD, PRKDC, PRMT1, PRMT2, PRMT3, PRMT5, PRMT6, PRMT7, PRMT8, PRMT9, PRPF31, PRR12, PRR14, PSIP1, PWWP2B, PYGO1, PYGO2, RAC3, RAD51, RAD54B, RAD54L, RAD54L2, RAG1, RAG2, RAI1, RARA, RB1, RBBP4, RBBP5, RBBP7, RBP1, RBX1, RCC1, RCOR1, RCOR2, RCOR3, REST, REV1, RING1, RIOX1, RIOX2, RIT1, RLIM, RMI1, RNF168, RNF17, RNF2, RNF20, RNF40, RNF8, RPS6KA3, RPS6KA4, RPS6KA5, RRP8, RSAD1, RSF1, RTF1, RUVBL1, RUVBL2, RYBP, SAFB, SAP130, SAP18, SAP25, SAP30, SAP30L, SATB1, SATB2, SCMH1, SCML1, SCML2, SCML4, SENP1, SENP3, SET, SETBP1, SETD1A, SETD1B, SETD2, SETD3, SETD4, SETD5, SETD6, SETD7, SETD9, SETDB1, SETDB2, SETMAR, SF3B1, SF3B3, SFMBT1, SFMBT2, SFPQ, SGF29, SHPRH, SIN3A, SIN3B, SIRT1, SIRT2, SIRT3, SIRT4, SIRT5, SIRT6, SIRT7, SKP1, SLF1, SMARCA1, SMARCA2, SMARCA4, SMARCA5, SMARCAD1, SMARCAL1, SMARCB1, SMARCC1, SMARCC2, SMARCD1, SMARCD2, SMARCD3, SMARCE1, SMC1A, SMCHD1, SMYD1, SMYD2, SMYD3, SMYD4, SMYD5, SNAI2, SND1, SP1, SP100, SP110, SP140, SPEN, SPOP, SRCAP, SRRM2, SRSF1, SRSF3, SS18L1, SS18L2, SSRP1, STK31, STK4, SUDS3, SUPT16H, SUPT3H, SUPT6H, SUPT7L, SUV39H1, SUV39H2, SUZ12, SYNCRIP, TADA1, TADA2A, TADA2B, TADA3, TAF1, TAF10, TAF12, TAF1L, TAF2, TAF3, TAF4, TAF5, TAF5L, TAF6, TAF6L, TAF7, TAF8, TAF9, TAF9B, TBL1XR1, TCF4, TDG, TDRD1, TDRD12, TDRD3, TDRD5, TDRD7, TDRD9, TDRKH, TERF1, TERF2, TET1, TET2, TET3, TEX10, TFDP1, TFF1, TFPT, TLE1, TLE2, TLE4, TLK1, TLK2, TNP1, TNP2, TONSL, TOP2A, TOP2B, TOPBP1, TOX, TOX2, TOX3, TOX4, TP53, TP53BP1, TRDMT1, TRIM16, TRIM24, TRIM27, TRIM28, TRIM33, TRRAP, TSPY1, TSPYL1, TSPYL2, TSPYL4, TSPYL5, TSPYL6, TSSK6, TTF2, TTK, TXN2, TYW5, UBE2A, UBE2B, UBE2D1, UBE2D3, UBE2E1, UBE2H, UBE2N, UBE2T, UBN1, UBR2, UBR5, UBR7, UBTF, UCHL5, UHRF1, UHRF2, UIMC1, UNK, USP11, USP12, USP15, USP16, USP17L2, USP21, USP22, USP3, USP36, USP44, USP46, USP49, USP7, UTY, VDR, VEZF1, VPS72, VRK1, WAC, WDR5, WDR77, WDR82, WSB2, XRCC1, YAF2, YEATS2, YEATS4, YWHAB, YWHAE, YWHAZ, YY1, ZBTB16, ZBTB24, ZBTB33, ZBTB38, ZBTB4, ZBTB7C, ZCWPW1, ZCWPW2, ZFAT, ZFP57, ZGPAT, ZHX1, ZHX2, ZHX3, ZMYM1, ZMYM2, ZMYM3, ZMYM4, ZMYM5, ZMYM6, ZMYND11, ZMYND8, ZNF217, ZNF516, ZNF532, ZNF541, ZNF592, ZNF687, ZNF711, ZNHIT1, ZRANB3, ZZZ3
